Paper: PMC5828413
Gene lists read by software from the paper's tables and supplementary files (Rummagene). Names were converted to human gene symbols, whatever the organism studied; row order is not kept.

Column: 9025841.f2.xlsx-Table_S1-Unnamed_1
Caption: Table S1: list of CAD genes in this study. Table S2: list of metabolic pathways used in this study. Gene number indicated totally predicted genes in the pathways. Table S3: CAD gene ID identified in the coexpression network. Table S4: metabolic gene ID identified in the coexpression network  Click here for additional data file
Genes (118): AGT, KCNQ1, QKI, PTPRG, RASD2, PNLIPRP3, C14orf119, QTRT2, FRMD4A, SLC17A8, HS3ST2, SMAD3, HDAC9, GUCY1A1, CELF5, SMARCA4, CFL1, NT5C2, SLC39A11, TGFBR2, PHACTR1, HIF1A, MYH11, GALNTL6, ABRAXAS2, TLL1, SOX6, ODR4, SH2B3, CCDC191, TET1, NLRP11, MAP4, ZFYVE9, TXNDC11, MACROD2, TNIP1, CYP17A1, ADARB2, PLEKHA7, MAN1C1, CDH13, WDR12, FIGN, NOS3, HFE, CABCOCO1, IMMP2L, CYP24A1, RRP1B, RBM19, C5orf47, FGD5, PCSK2, ZNF610, NPR3, COL19A1, ARHGAP42, CSK, MYO1D, ATXN7L1, SLC39A8, KPNA3, GOSR2, ALK, CLDN18, GNG2, ATXN2, PLCE1, MTHFD1L, DISC1, TTC27, SEZ6L, DAP, ZNF652, CACNB2, EIF4G3, CDK6, OSBPL1A, IL6R, NMT1, CTIF, MELK, PAPPA2, GSTO2, RNF103, MYO9B, CACNA1C, ARL15, FMN2, MSRA, LSP1, KIF16B, EXOC6B, LRMDA, FLT1, FES, SYNE1, TUBA1C, NAV2, MAGI1, NALCN, AKAP7, NFIA, MRAS, MTHFR, MECOM, MIA3, DNAJC5B, MYH7, ATP2B1, HNF1A, GRM7, RPTOR, SYT2, PPP2R2C, DLGAP1, TNS3
